Paper: PMC12187582
Source: Rummagene, which extracts columns of genes from supplementary tables. Genes are given as human symbols even where the study used another organism, and not in the table's order.

Column: CAC2-45-677-s001.xlsx-Table_S6-Unnamed_30
Genes (273): DNAJC3, PIGR, SF3A2, ARL2, AP2M1, ANP32B, ACTR3, SH3BGRL2, GNB2, PPP2CB, ACTN1, CDC73, ARGLU1, UBE2D3, DNAJB11, RPP30, ARF5, ADAR, SMAD2, BANF1, PPT1, ACIN1, MRPS27, LAMTOR2, SRP72, LUC7L, CSTF1, CMAS, AIFM1, APEX1, PTGFRN, ANXA4, POTEE, ANXA2, POLR1A, UROD, ACTN2, AHSA1, PNP, ZMPSTE24, UBQLN1, NAA40, AFG3L2, KRT24, AKR1B1, ANXA1, MTA3, KRT25, PMPCB, RIGI, SRSF4, SORT1, SLC25A18, M6PR, ANXA11, SVIL, PSPC1, ACO2, ALB, AP3D1, CSTF2, MRPS22, KRT15, SIPA1, DDX10, PRPF31, KIF2A, MAT2A, H1-10, EIF4E, CSNK2A2, AKAP12, NUP62, FN3K, ALKBH5, AP3B1, RBM27, ADSL, TSN, AP1G1, ACBD3, SLC1A5, ADRM1, ACLY, KPNA4, AP2A1, NFYC, DNM1, ANP32A, ST13, AIP, MTHFD1L, FARSA, RAB5B, MOV10, MYO1B, MOB1B, BCAP31, AP3M1, ALDOC, HLA-B, COX7A2, PBRM1, GALNS, PARN, CPS1, HP1BP3, SF3B4, AP2A2, PCMT1, TUBB6, AK2, ACSL1, HM13, MAP1S, MAPK3, PRPSAP1, TGM2, CD2BP2, GLG1, RPA2, CHI3L1, CD47, ALDH3A2, ALDH9A1, ECHS1, DARS2, GGTLC3, NCDN, AK3, RAVER1, PPP1R12A, PPAT, VPS4B, CWC27, API5, NUCKS1, AHCTF1, FGD6, POLR2C, RPRD1A, ZNF207, PAFAH1B1, QSOX1, SCAF8, PARP4, CDK9, BPNT2, B4GALT1, SOX6, ATP5MF, ATP6AP1, IDE, USP14, ATP6V0D1, DNAJC7, AHCY, SKIC8, DNAJA1, KTN1, TNPO1, SEPTIN6, ASAP2, MAGEA10, CROCC, PDLIM1, ITGA5, ALDOA, ME2, FAHD2A, ACTN4, RAB2B, SLC2A3, MYO1C, SEPTIN8, NUBP1, PPFIBP1, MARCKS, ELANE, AHCYL1, ALDH7A1, ANXA6, HCFC1, LALBA, ARHGEF2, UGGT1, GTF2A2, VTA1, SF3B5, NEXN, PDCD5, VPS72, AGPAT1, UBR7, UBE2L3, CD58, CPNE2, GLS, ACO1, TP53BP1, RNPEP, DAP3, HSPA6, TXLNA, PRPF3, SART3, SEC24C, APEH, AIF1L, TMEM201, TSFM, TBCD, NUDCD1, AHNAK, MRPL41, KRT20, NTPCR, PAIP1, ANXA7, ALDH18A1, THEM6, PHAX, TBCB, MRPS17, ACTR2, SERBP1, IMPA1, SLC25A4, GMFB, SNIP1, LRRFIP1, ZC3HAV1, AP2B1, DDX19B, DIS3, EPB41L2, DIDO1, NFYB, SQSTM1, ACOT7, RAB6B, TF, AKR1C2, ADNP, PTMA, AK1, CKAP5, POLR1B, UMPS, CAV1, CCDC106, SLC4A1AP, CAB39, ACTB, SMARCE1, PLCB3, NDUFB3, UBE3B, ALAD, ANP32E, ALDH1A3, MKI67, EIF4B, RBM12, WDR77, ADD3, CTBP2, C3, ALYREF, ACTA1, ANXA5, HMGA1, CDH13

Column: CAC2-45-677-s001.xlsx-Table_S7-Supplementary_Table_S7_WGCNA_results_of_the_potential_proteins_that_bind_to_circSDHAF2
Genes (271): ALDH9A1, CTBP2, HP1BP3, CWC27, CSTF2, SART3, RAVER1, VPS72, PPP2CB, AGPAT1, PPAT, UROD, ACO2, DNM1, ARHGEF2, SLC25A18, UGGT1, CD58, PIGR, FGD6, BCAP31, MTHFD1L, AK3, ME2, NEXN, CSTF1, ARL2, EIF4B, UMPS, DNAJC3, PCMT1, API5, ANXA7, SLC4A1AP, PAFAH1B1, PPFIBP1, USP14, PRPSAP1, MRPL41, ADD3, BPNT2, ALDH3A2, AP2A1, COX7A2, ALDH7A1, NFYC, LUC7L, KRT24, ADAR, AHCYL1, POLR1B, DIS3, KRT20, PAIP1, ANXA2, SVIL, SERBP1, THEM6, ANP32B, NTPCR, ACTN4, MARCKS, GTF2A2, CDK9, ZNF207, ANP32A, AKR1B1, IMPA1, NUCKS1, NUP62, CD47, MTA3, RAB6B, KTN1, AHCY, ITGA5, SNIP1, TUBB6, AP1G1, TMEM201, ANXA11, UBR7, BANF1, VPS4B, SLC25A4, ARGLU1, CPNE2, AHCTF1, SQSTM1, ANP32E, AK1, TXLNA, CKAP5, SLC2A3, GLS, ZC3HAV1, AIP, PNP, ACO1, MAP1S, MRPS22, NFYB, DDX19B, CHI3L1, AIF1L, ELANE, ATP5MF, ANXA4, TBCB, ADNP, GNB2, ATP6AP1, CDC73, APEX1, MKI67, SMAD2, RAB5B, HCFC1, ALDOC, APEH, TF, ANXA1, HLA-B, CAV1, SCAF8, MAGEA10, RPP30, EIF4E, ATP6V0D1, VTA1, PRPF3, DDX10, LAMTOR2, SF3A2, NUDCD1, AP2M1, ALB, SOX6, MOV10, TSN, ADSL, AP2A2, C3, LALBA, FAHD2A, GALNS, UBE3B, AK2, CCDC106, TP53BP1, CROCC, PRPF31, PPP1R12A, RIGI, SMARCE1, SRSF4, RBM12, ACTR2, NUBP1, ZMPSTE24, ACBD3, KIF2A, AKR1C2, GGTLC3, ST13, B4GALT1, ECHS1, ACSL1, ARF5, PTMA, MOB1B, ACIN1, RAB2B, KRT15, PSPC1, GMFB, PTGFRN, DAP3, ALDH1A3, LRRFIP1, ACOT7, FN3K, RBM27, UBE2D3, FARSA, EPB41L2, MRPS17, CSNK2A2, KRT25, PARN, AKAP12, MYO1C, NDUFB3, HMGA1, PLCB3, POLR2C, CDH13, AP3D1, PBRM1, DARS2, ALDH18A1, ALDOA, AHSA1, PHAX, TGM2, GLG1, SH3BGRL2, ACTB, RNPEP, POLR1A, DIDO1, PDLIM1, SORT1, DNAJA1, ASAP2, NCDN, AIFM1, PDCD5, PPT1, QSOX1, AFG3L2, CPS1, PMPCB, IDE, MRPS27, SKIC8, HSPA6, M6PR, CD2BP2, TBCD, UBQLN1, POTEE, ANXA5, SRP72, DNAJC7, MYO1B, AP3M1, HM13, H1-10, TSFM, MAPK3, ACTA1, DNAJB11, ACTN2, KPNA4, ACLY, RPA2, AP3B1, ACTN1, ALYREF, SEC24C, PARP4, WDR77, RPRD1A, ADRM1, TNPO1, UBE2L3, ACTR3, SF3B4, SIPA1, ALAD, AHNAK, SF3B5, MAT2A, ANXA6, NAA40, CMAS, AP2B1, ALKBH5, CAB39, SLC1A5

Column: CAC2-45-677-s001.xlsx-Table_S8-Unnamed_1
Genes (13): JUN, EP300, TF, CTCF, JUND, SMC3, YY1, RAD21, MAX, MAFK, SPI1, RUNX1, ZNF384
